Paper: PMC12824457
Gene lists read by software from the paper's tables and supplementary files (Rummagene). Names were converted to human gene symbols, whatever the organism studied; row order is not kept.

Column: Table2.xlsx-Sheet1-DEGs
Genes (1807): A1CF A4GALT AADAT AARD ABCA13 ABCC3 ACADL ACBD7 ACER2 ACOD1 ACOXL ACP7 ACSBG1 ACSL5 ACSM3 ACTA2 ACTN1 ADA ADAM11 ADAM19 ADAM22 ADAM33 ADAMDEC1 ADAMTS14 ADAMTS15 ADAMTS16 ADAMTS19 ADAMTS2 ADAMTS4 ADAMTS6 ADAMTSL1 ADAMTSL4 ADCY7 ADGRA2 ADGRD1 ADGRE1 ADGRE3 ADGRF1 ADGRG3 ADGRV1 ADH1A ADH4 ADH6 ADH7 ADIPOQ ADIRF ADORA1 ADORA3 ADRB3 ADTRP AEBP1 AFAP1L2 AGBL4 AGR2 AGR3 AHNAK2 AIF1 AIM2 AKNAD1 AKR1C3 ALDH1A2 ALDH1L2 ALKAL1 ALOX15 ALOX5 ALOX5AP ALPK2 AMACR AMOT AMPH ANGPTL1 ANGPTL7 ANK2 ANKDD1B ANKFN1 ANKH ANKRD1 ANOS1 ANXA1 ANXA13 ANXA2 ANXA3 ANXA5 ANXA8L1 AOAH AOC2 AOX1 APCDD1L APOC2 AQP12B AQP7 AQP9 AR AREG ARFGEF3 ARHGAP22 ARHGAP9 ARL4C ARL4D ARRDC5 ARSI ARSJ ART3 ART4 ASB2 ASB5 ASGR2 ASPG ASPN ASTL ASTN2 ATF7IP2 ATP10A ATP10B ATP1A4 ATP8B1 ATP8B3 ATRNL1 AXDND1 AXL AZGP1 B3GAT1 B4GALNT4 B4GALT6 BACH2 BAG2 BAMBI BARX2 BATF2 BATF3 BBOX1 BCAS1 BCAT1 BCAT2 BCHE BDKRB1 BEND5 BEND6 BEX2 BGN BHLHE41 BICC1 BICDL2 BIN1 BIN2 BIRC3 BMAL2 BMP1 BMP5 BMP7 BNC2 BNIP5 BOC BPI BPIFA1 BPIFB1 BRINP2 BSN BTBD16 BTBD19 BTG2 BTK BTNL9 C10orf67 C11orf96 C1QA C1QC C1QTNF5 C1QTNF6 C1R C1orf162 C1orf167 C1orf87 C20orf141 C2orf15 C3 C3AR1 C3orf80 C4A C5AR1 C5AR2 C5orf46 C5orf58 C6orf141 C6orf15 C9orf152 CA4 CA8 CAB39L CACNG8 CADM3 CALHM6 CALML5 CAMK2A CAPN13 CAPN14 CAPN2 CAPN5 CAPN8 CAPN9 CAPS CARD18 CASKIN1 CASP1 CASP5 CASQ1 CAV1 CAV2 CAVIN1 CCBE1 CCDC160 CCDC183 CCDC198 CCDC71L CCDC8 CCDC80 CCIN CCL11 CCL13 CCL15 CCL18 CCL19 CCL2 CCL20 CCL21 CCL24 CCL3 CCL4 CCL4L1 CCL4L2 CCL8 CCN1 CCN2 CCN4 CCN5 CCNA1 CCND2 CCR1 CCR2 CCR5 CCR6 CCR8 CCSER1 CD109 CD14 CD163 CD180 CD2 CD209 CD226 CD248 CD300A CD300LB CD37 CD3D CD3E CD3G CD44 CD48 CD52 CD53 CD7 CD70 CD74 CD80 CD82 CD84 CD86 CDA CDC42EP1 CDH11 CDH19 CDH2 CDH23 CDH26 CDK14 CDK15 CDK6 CDX1 CDX2 CEACAM19 CEACAM21 CEACAM3 CEACAM4 CEACAM7 CEBPA CEBPB CEBPE CECR2 CELF2 CEMIP CENPV CERCAM CERKL CES4A CFAP44 CFAP47 CFAP53 CFAP70 CFAP77 CFB CGB5 CGB8 CGN CHAD CHDH CHI3L1 CHI3L2 CHN2 CHP2 CHPT1 CHRD CHRDL2 CHRNA1 CHRNA9 CHST11 CHST13 CHST15 CHSY3 CIDEC CIMAP1B CLCA4 CLCF1 CLDN14 CLDN3 CLDN6 CLEC11A CLEC4A CLEC4D CLEC5A CLEC6A CLEC7A CLIC4 CLMP CMA1 CMKLR1 CMKLR2 CMYA5 CNGB1 CNN1 CNTN1 CNTN3 CNTNAP3 CNTNAP3B COL10A1 COL11A1 COL12A1 COL13A1 COL16A1 COL17A1 COL18A1 COL1A1 COL1A2 COL23A1 COL3A1 COL5A1 COL5A2 COL5A3 COL6A2 COL6A3 COL6A5 COL7A1 COL8A1 COL8A2 COL9A1 COLEC12 COMP CORO6 COXFA4L3 CPA3 CPA4 CPAMD8 CPEB1 CPLX2 CPNE8 CPVL CPXM1 CPXM2 CR1 CRACR2B CREB3L1 CRH CRISP3 CRISPLD2 CRTAC1 CRYAB CRYGN CSDC2 CSF1R CSF2 CSF2RB CSF3 CSMD2 CST6 CST7 CTHRC1 CTLA4 CTNND2 CTSB CTSE CTSG CTSK CTSV CXADR CXCL1 CXCL10 CXCL11 CXCL13 CXCL2 CXCL5 CXCL6 CXCL9 CXCR1 CXCR3 CXXC4 CYB5A CYBB CYBRD1 CYFIP2 CYP1A1 CYP1A2 CYP26B1 CYP2C18 CYP2C19 CYP2C8 CYP2C9 CYP2J2 CYP2S1 CYP3A5 CYP3A7 CYP4B1 CYP4F11 CYP4F2 CYP4F22 CYTH4 CYTIP DAB1 DACH2 DACT1 DAPK1 DAW1 DAZ1 DAZL DCBLD2 DCDC2 DCLK1 DCN DCSTAMP DDI2 DEFB1 DEFB103A DEGS1 DEGS2 DEPDC7 DEPP1 DGKB DHRS2 DHRS9 DIO2 DIPK1C DIRAS2 DKK1 DKK2 DKK3 DKK4 DLEC1 DLX6 DMRT2 DMRT3 DMRTA2 DNAH6 DNAJB5 DNAJC5B DNASE1L3 DOCK2 DOK2 DOK5 DPP10 DPP4 DPT DPYD DPYSL3 DRD1 DSC2 DSC3 DSCAM DSG3 DSP DTHD1 DTX4 DUOXA2 DUSP2 ECHDC3 ECM1 ECM2 EDNRA EEF1A2 EFEMP1 EGFR EGR2 EGR3 EHD2 EHF ELAVL4 ELF3 ELFN2 ELMOD1 ELOVL4 EMILIN1 EML6 EMP1 EMP3 EMX2 ENGASE ENPP1 ENPP4 ENPP5 ENTPD3 EPHA10 EPHA7 EPS8L3 EPSTI1 EPYC ERBB3 EREG ERICH5 ERLN ERMN ERN2 ESPN EVA1C EVC EVI2A EVI2B EVPLL EVX1 EYA1 F13A1 F2RL2 F3 FA2H FABP6 FADS6 FAM133A FAM167A FAM174B FAM180A FAM20A FAM20C FAM221A FAM221B FAM227A FAM25A FAM3D FAS FASLG FBLL1 FBLN2 FBN1 FBN2 FBP1 FBXO17 FBXW12 FCER1G FCGR1A FCGR2A FCGR2B FCGR3A FCGR3B FCRL2 FCRL3 FCRL5 FDCSP FER1L6 FERMT3 FFAR3 FGF1 FGF5 FGF7 FGFBP1 FGFR1 FGFR3 FGL2 FHL1 FIBIN FILIP1L FKBP10 FKBP5 FLG FLNC FLRT2 FMN1 FMO1 FMO2 FMOD FN1 FNDC1 FOLR2 FOLR3 FOSL1 FOXA1 FOXC2 FOXD1 FOXD4L3 FOXJ1 FOXL1 FPR1 FPR2 FPR3 FREM1 FREM2 FRRS1L FRY FSCN1 FSIP2 FSTL3 FTCDNL1 FUT6 FUT7 FUT9 FXYD2 FXYD4 FXYD5 FXYD6 FYB1 GALNT15 GALNT17 GALNT6 GAP43 GAREM1 GAS1 GAS2 GAS6 GAS7 GAST GATA5 GATA6 GBP1 GBP5 GBP6 GBX2 GCLC GCNT1 GDF10 GDF15 GDF5 GDF7 GDF9 GDPD1 GDPD2 GEM GFPT2 GJB2 GJB3 GJB5 GKN1 GLIPR2 GLIS1 GLOD5 GLP1R GLRA3 GLS2 GLT1D1 GLT8D2 GNAO1 GNB4 GNG2 GNG4 GNGT2 GNLY GOLGA6L10 GOLGA8A GOLT1A GPC2 GPC3 GPC6 GPD1L GPNMB GPR132 GPR141 GPR15LG GPR160 GPR171 GPR174 GPR176 GPR183 GPR27 GPR34 GPR37 GPR65 GPR84 GPR87 GPRC5C GPX2 GPX8 GRAMD1C GREM1 GRHL3 GRIA3 GRIK4 GRP GSDMB GSDMC GSTA1 GSTA2 GSTM3 GSTM4 GTSF1 GUCA1A GUCY1A1 GULP1 GXYLT2 GYPC GZMA GZMB GZMH HACD1 HAND1 HAND2 HAPLN1 HAPLN3 HAS1 HAS2 HAVCR1 HAVCR2 HCK HCST HEG1 HEPACAM2 HEPH HEPHL1 HES2 HGF HHLA1 HID1 HKDC1 HMGA2 HMGCS2 HNF1B HOXB1 HOXB3 HOXB5 HOXB6 HOXB8 HOXC4 HOXD11 HOXD4 HPGD HPSE2 HRH3 HS3ST3A1 HS3ST3B1 HS3ST5 HS6ST2 HS6ST3 HSD11B1 HSD17B2 HSFY2 HSPA12A HSPB2 HSPB3 HSPB6 HTRA1 HTRA3 HYCC1 IBSP ICA1 ICAM1 ICOS ID1 ID4 IDH1 IFFO1 IFI16 IFI27 IFI30 IFI6 IFIT1 IFIT2 IFIT3 IFITM1 IFITM2 IFITM3 IFNG IFNK IGF1 IGF2BP2 IGF2BP3 IGFBP5 IGFBP6 IGFL2 IGFL3 IGFN1 IGLON5 IGSF21 IGSF5 IGSF6 IHH IL10 IL10RA IL11 IL12RB1 IL15RA IL16 IL17RB IL18 IL1B IL1R2 IL1RAP IL22RA2 IL24 IL27 IL2RA IL2RB IL2RG IL31RA IL32 IL33 IL33R IL36G IL4I1 IL7R ILDR1 INA INHBA IQCN IRAG1 IRAG2 IRF4 IRF8 IRS4 ISG20 ISLR ISLR2 ISM1 ITGA11 ITGA2 ITGA4 ITGA5 ITGAL ITGAX ITGB2 ITGB3 ITGBL1 ITK ITLN1 ITPRIP JAKMIP1 JCHAIN JPH2 KANK4 KATNAL1 KCNC4 KCNE1 KCNE4 KCNH4 KCNH8 KCNJ11 KCNJ5 KCNJ8 KCNK13 KCNMA1 KCNMB1 KCNQ5 KEL KHDC1L KIF19 KIF1A KIF26B KIF5C KIR2DL4 KIRREL1 KLC3 KLF14 KLF15 KLF17 KLHDC7A KLHL31 KLHL38 KLHL4 KLHL6 KLK4 KLK6 KLK7 KLK8 KLK9 KLRC1 KLRC2 KLRC4 KLRD1 KRT1 KRT12 KRT16 KRT17 KRT24 KRT34 KRT5 KRT6A KRT6B KRT6C KRT75 KRT79 KRT81 KRT86 KRT9 KSR2 L1CAM LAG3 LAMA1 LAMC2 LAMP5 LAPTM5 LAYN LCE3D LCP2 LDHAL6A LEFTY2 LEMD1 LGALS2 LGALS4 LGALS7 LGALS7B LGALS9B LGALS9C LGI2 LHFPL1 LHX1 LHX4 LIF LILRA1 LILRA2 LILRA3 LILRB1 LILRB2 LILRB3 LILRB4 LIPE LIPG LMCD1 LMOD1 LNX1 LOC102724197 LONRF2 LOX LOXL2 LPA LRATD1 LRFN2 LRIG1 LRIT3 LRP1B LRRC15 LRRC17 LRRC31 LRRC38 LRRIQ4 LRRK2 LRTM1 LST1 LTA LTBP2 LUZP2 LY86 LY96 LYLDT1 LYPD1 LYPD6 LYPD6B LYZ MAF MAFB MAGIX MAL MALL MAMDC2 MAMLD1 MAN1C1 MAOA MAOB MAP1A MAP1LC3C MAP7D3 MAPK10 MARCO MARVELD1 MASP2 MCEMP1 MCF2L MCHR1 MDGA1 MECOM MEFV MELTF MEOX2 MEX3A MFAP3L MFAP4 MFGE8 MGP MIA MILR1 MIPOL1 MKX MLXIPL MMD MMEL1 MMP1 MMP11 MMP13 MMP14 MMP7 MMP9 MNDA MOB3B MOXD1 MPEG1 MPP1 MPPED2 MRAP2 MRC1 MRC2 MRGPRF MRGPRX3 MRO MROH2A MS4A6A MSI1 MSI2 MSLN MSN MSR1 MSRB3 MSX2 MT1E MT1G MT1H MT1M MT1X MT2A MTUS2 MUC16 MUC2 MUC20 MXRA5 MXRA8 MYBPC1 MYCL MYCN MYEF2 MYEOV MYH11 MYL11 MYL9 MYLIP MYLK MYO16 MYO1F MYO1G MYOM3 MYRIP MYT1 MZB1 NALF2 NAV3 NBL1 NBPF11 NCAM2 NCF1 NCKAP1L NDST4 NECAB2 NEGR1 NEIL1 NEK6 NELL1 NEXN NFAM1 NFE2 NGF NHERF4 NIBAN1 NID2 NINJ2 NIPAL1 NKAIN4 NKG7 NLRP10 NLRP3 NLRP7 NME9 NMUR2 NNMT NOD2 NOX1 NOX4 NPAP1 NPFFR1 NPHS2 NPTXR NR0B1 NR1H4 NR2E1 NR3C1 NRG1 NRP2 NRXN2 NSUN7 NT5E NTM NTMT2 NTN1 NTNG2 NTRK2 NUPR1 NUPR2 NXN ODF4 OGDHL OLFML1 OLFML2A OLFML2B OLFML3 OLR1 OMD ONECUT2 OPRK1 OR10H1 OR13A1 OR5M11 OSBPL6 OSCAR OSM OSMR OSR2 OVGP1 OXCT1 P2RX1 P2RX7 P2RY10 P2RY6 P4HA3 PACSIN1 PADI3 PAEP PAK5 PALLD PALM2AKAP2 PALM3 PAPPA PAPSS2 PARVB PARVG PATZ1 PAX7 PCDH11Y PCDH19 PCDH7 PCDHGA12 PCDHGC3 PCDHGC5 PCOLCE PCP4L1 PCSK1 PCSK5 PCSK9 PDCD1 PDE10A PDE4B PDGFRA PDGFRB PDLIM2 PDLIM3 PDLIM4 PDLIM7 PDPN PDX1 PDZK1 PDZK1IP1 PDZRN3 PDZRN4 PEAK3 PGCKA1 PGF PGLYRP2 PGLYRP3 PGLYRP4 PHGR1 PHYHIP PIGR PIK3AP1 PIK3C2B PIK3CD PIK3R5 PIK3R6 PITX3 PKD1L1 PKDCC PKHD1 PKP1 PLA2G2D PLA2G5 PLA2G6 PLAAT2 PLAAT5 PLAC8 PLAU PLAUR PLCE1 PLCH1 PLEKHA4 PLEKHD1 PLEKHG7 PLEKHH1 PLEKHS1 PLIN4 PLIN5 PLN PLP1 PLPP7 PLS1 PLXDC1 PLXDC2 PLXNA4 PLXNC1 PM20D1 PMEPA1 PNMA8A PNMT PODN PODNL1 PODXL2 POF1B POPDC1 POPDC3 POSTN POU2AF3 POU6F2 PPARG PPEF1 PPM1H PPM1J PPP1R14C PPP1R1B PPP1R3C PPP1R9A PPP2R2C PPP4R4 PRELP PRF1 PRICKLE1 PRKCG PRKG1 PRNP PRPH PRR15 PRR15L PRR16 PRR5L PRRX1 PRRX2 PRSS1 PRSS3 PRSS35 PRUNE2 PRXL2C PSCA PSD2 PSG4 PSMB9 PSORS1C1 PSTPIP1 PTCHD1 PTCHD4 PTGDR PTGDS PTGER3 PTGFR PTGIS PTPN7 PTPRD PTPRQ PTPRZ1 PTTG2 PXDN RAB11FIP4 RAB15 RAB19 RAB31 RAB3IL1 RAC2 RADX RAET1L RALGAPA2 RALGPS1 RAMP1 RAPGEFL1 RARRES2 RASD2 RASEF RASGRF1 RASGRP4 RASSF6 RASSF9 RBBP8NL RBM11 RBM24 RBMS3 RBP1 RCN3 RD3 REG4 RETN RFLNA RFX8 RGMA RGS1 RGS18 RGS2 RGS20 RGS4 RGS6 RGS9 RHBG RHCG RHOD RHOH RHOU RHPN1 RIIAD1 RIMBP2 RIMKLA RIPPLY2 RNASE2 RNASE7 RNF128 RNF183 RNF186 RNF217 ROPN1B ROR2 ROS1 RPRM RPS4Y1 RPS6KA6 RRAD RRAS RSAD2 RSKR RSPO2 RSPO3 RTL3 RUBCNL RUNX3 S100A10 S100A2 S100A3 S100A5 S100A8 S100A9 S100B S100P SAA1 SAA2 SACK1C SALL2 SAMD13 SAMD3 SAMD4A SAMD9 SAMD9L SAMSN1 SARM1 SASH3 SATB1 SAXO5 SBK1 SBSN SCAMP5 SCARA3 SCARF2 SCEL SCG2 SCGB2A1 SCIMP SCIN SCML4 SCN1B SCN2B SCN3B SCN5A SCNN1B SCNN1G SCRG1 SCT SCUBE2 SEC14L2 SECTM1 SELENOM SELPLG SEMA3A SEMA5A SERPINA7 SERPINB1 SERPINB10 SERPINB13 SERPINB3 SERPINB7 SERPINB9 SERPING1 SFN SFRP1 SFRP2 SFRP4 SFT2D3 SFTPA2 SGCA SGCD SGIP1 SGK2 SGSM1 SH2D1A SH2D5 SH3BGRL2 SH3GL2 SH3GL3 SH3RF2 SHANK1 SHISAL1 SHOX2 SHROOM1 SIDT1 SIGLEC1 SIGLEC10 SIGLEC12 SIGLEC14 SIGLEC15 SIGLEC7 SIGLEC9 SIRPA SIRPB1 SIRPB2 SIT1 SIX3 SLA SLA2 SLAIN1 SLAMF1 SLAMF6 SLAMF8 SLAMF9 SLC10A1 SLC11A1 SLC14A1 SLC16A2 SLC16A9 SLC19A3 SLC22A2 SLC22A3 SLC24A2 SLC24A3 SLC26A1 SLC26A5 SLC26A7 SLC27A2 SLC28A3 SLC2A12 SLC2A3 SLC2A5 SLC30A4 SLC31A2 SLC36A2 SLC38A5 SLC41A2 SLC44A3 SLC44A4 SLC45A2 SLC47A2 SLC4A4 SLC4A9 SLC5A7 SLC6A2 SLC6A9 SLC7A4 SLC7A5 SLC7A7 SLC9A2 SLC9A4 SLCO1B3 SLCO2B1 SLCO4C1 SLFN12L SLIT2 SLPI SMAD6 SMCO2 SMIM22 SMIM5 SNAI1 SNAI2 SNAP91 SNCG SNTG1 SNTN SNX20 SNX31 SOAT2 SOCS3 SOD3 SORCS2 SOST SOX10 SOX11 SOX2 SOX7 SOX9 SP140 SPAG17 SPARC SPATA31E1 SPECC1 SPHK1 SPINK1 SPINK4 SPINK6 SPINK7 SPIRE2 SPMIP5 SPN SPOCK1 SPON2 SPP1 SPRR1B SPRR2A SPRR2D SPRR2E SPRR2G SPSB4 SPTA1 SPTSSB SRGN SRMS SRPX SSC5D SSTR5 ST3GAL5 ST3GAL6 ST8SIA1 STAP1 STAT4 STEAP1B STING1 STK32A STK32B STMN3 STOM STPG4 STRA6 STRC STX11 STX19 STX1B SUGCT SULF1 SULF2 SULT1A1 SULT1A2 SULT1E1 SULT2A1 SULT2B1 SUSD3 SV2B SV2C SYDE1 SYNDIG1 SYT10 SYT12 SYTL5 TAC3 TAGAP TAGLN TAGLN3 TAS2R38 TAS2R5 TASL TBC1D30 TBL1Y TBX1 TBX18 TBX2 TBX21 TBX3 TBXAS1 TCAP TCEAL7 TCF7L1 TCHH TDO2 TDRD5 TEAD4 TEKT5 TENM2 TENM3 TENT5B TESC TFAP2B TFEC TFF1 TFF2 TGFB1I1 TGFB2 TGFBI TGM1 TGM2 TH THBS1 THEM6 THEMIS THPO THSD1 THY1 TIMP1 TIMP2 TIMP3 TIPE3 TJP3 TLE2 TLL1 TLL2 TLR1 TLR6 TLR8 TM4SF19 TM7SF2 TMC4 TMCC3 TMEM106A TMEM119 TMEM130 TMEM150B TMEM158 TMEM163 TMEM176A TMEM176B TMEM178A TMEM178B TMEM200A TMEM239 TMEM255A TMEM45A TMT1A TNC TNFAIP2 TNFAIP6 TNFRSF18 TNFRSF19 TNFRSF6B TNFRSF8 TNFRSF9 TNFSF13B TNFSF14 TNIP3 TNN TNNT1 TOMM20L TOX2 TOX3 TPD52L1 TPM1 TPM2 TPO TPPP2 TPSAB1 TPSD1 TRAK1 TREM1 TREM2 TREML2 TRHDE TRIM22 TRIM31 TRIM47 TRIM73 TRIM74 TRIML2 TRPM5 TRPS1 TSGA10 TSHZ3 TSPAN12 TSPAN2 TSPAN4 TSPAN6 TSPAN8 TSPOAP1 TSSK3 TTC23L TTC34 TTC6 TTLL3 TTPA TTR TUBA4A TUBB3 TUBB6 TUBB8 TWIST1 TWIST2 TXK TXNDC2 TYMP TYROBP UBASH3A UBD UBE2QL1 UCHL1 UCN2 UGT1A1 UGT1A4 UGT2A3 UGT2B11 UGT2B15 UGT2B28 UNC5A UNC5CL UPK1A UPK3B USH2A VASH2 VASN VAV1 VCAM1 VCAN VCX3A VEGFC VENTX VEPH1 VIM VIPR1 VIT VMO1 VNN1 VSIG2 VSNL1 VSTM1 VSTM4 VWA5B1 WARS1 WAS WDFY4 WDR72 WFDC13 WFIKKN1 WIF1 WIPF1 WNT11 WNT5B WNT7A WNT8B WSCD2 WT1 XG XIRP1 XKR7 XPNPEP2 ZACN ZBED2 ZBP1 ZBTB7C ZBTB8B ZEB2 ZFHX2 ZFHX4 ZFP57 ZFPM2 ZFY ZNF114 ZNF253 ZNF254 ZNF300 ZNF365 ZNF385B ZNF43 ZNF439 ZNF440 ZNF443 ZNF469 ZNF486 ZNF492 ZNF493 ZNF521 ZNF536 ZNF552 ZNF620 ZNF648 ZNF66 ZNF681 ZNF682 ZNF683 ZNF708 ZNF711 ZNF730 ZNF737 ZNF763 ZNF80 ZNF804B ZNF823 ZSCAN16

Column: DataSheet1.csv--Unnamed_0
Genes (7): AHNAK DAD1 GPBP1 KGD4 OAS1 OFD1 PYGL

Column: DataSheet2.csv--gene
Genes (127): ACSF2 ACSM6 ADAMTS15 AIFM3 ALDH1L2 ANXA5 AOC2 AQP12B ARL4C BACH2 BCHE BEND5 BHLHE41 BOC CADM3 CALD1 CARD11 CASQ1 CASQ2 CCIN CDH23 CDON CFAP100 CHAD CPA4 CPXM2 CRYAB CTSG DACT1 DHRS2 DOK7 DTNA ECM1 EFEMP1 EMP1 FA2H FAM110B FAM3B FBXL16 FERMT2 FGF1 FHL1 FILIP1L FKBP10 FLNC FOXA1 FXYD6 GAS6 GATA2 GPR160 GPRC5C GSDMB GXYLT2 HID1 HNF1B HOXB5 HS3ST5 HSH2D HSPB6 HSPB7 HYCC1 IL9R KANK4 KIRREL1 KISS1 KLK5 KLK6 KLK8 LCE3D LEFTY2 LRFN2 LRIG1 MAOA MAP1A MAP1B MCF2L MT1X MYLK NCAM1 NEGR1 NPAS2 NRP2 NRXN2 NTMT2 OAS1 OGN OLFML3 OSBPL6 OXCT1 P4HA3 PCSK5 PLEKHH1 PLEKHS1 PODNL1 POU5F1 PPP2R2B PSCA PTGER3 PTPRR RBBP8NL RFX8 RHBG RNF128 SCARF2 SCRG1 SERPINB2 SERPINE2 SGK2 SH3GL3 SHROOM1 SIDT1 SP6 SPINK4 ST3GAL5 SV2C TBC1D3G TBC1D3H TBX3 TEKT5 THBS2 TNFAIP2 TOX3 TTLL3 UCHL1 UGT2B15 UNC5CL ZNF521
